Paper: PMC11756078
Source: Rummagene, which extracts columns of genes from supplementary tables. Genes are given as human symbols even where the study used another organism, and not in the table's order.

Column: 12915_2025_2131_MOESM1_ESM.pdf-2-Unnamed_0; 12915_2025_2131_MOESM1_ESM.pdf-3-Gene; 12915_2025_2131_MOESM2_ESM.xlsx-Fig_5-WBs; 12915_2025_2131_MOESM2_ESM.xlsx-Supp_Fig_8-Unnamed_1; 12915_2025_2131_MOESM2_ESM.xlsx-Supp_Fig_8-WB
Genes (6): FTH1, IREB2, CGA, FTL, CCND1, SMAD3

Column: 12915_2025_2131_MOESM2_ESM.xlsx-Supp_Fig_9-Unnamed_1
Genes (7): FTH1, CGA, FTL, ACTB, GAPDH, IREB2, CCND1

Column: 12915_2025_2131_MOESM2_ESM.xlsx-Supp_Fig_10-Unnamed_1
Genes (6): ACTB, FTL, CGA, CCND1, IREB2, FTH1
